Paper: PMC10276528
Source: Rummagene, which extracts columns of genes from supplementary tables. Genes are given as human symbols even where the study used another organism, and not in the table's order.

Column: JGP_202213206.pdf-6-Zinc
Genes (5): SLC39A10 SLC39A13 SLC39A14 SLC39A12 SLC39A11

Column: JGP_202213206.nxml--Zinc_transporter
Caption: Alterations in the expression levels of zinc transporters are associated with several cardiovascular events (**Table 4**)  Studies examining zinc transporters in cardiovascular diseaseProtein expressionZIP1ZIP2ZIP3ZIP6ZIP7ZIP8ZIP9ZIP10ZIP11ZIP12ZIP13ZIP14ZnT1ZnT2ZnT5ZnT7ZnT8ZnT9
Genes (10): SLC39A7 SLC39A12 SLC39A14 SLC39A6 SLC39A10 SLC39A8 SLC39A13 SLC39A9 SLC39A11 SLC39A1
